Paper: PMC10589299
Gene lists read by software from the paper's tables and supplementary files (Rummagene). Names were converted to human gene symbols, whatever the organism studied; row order is not kept.

Column: 41598_2023_45139_MOESM2_ESM.xlsx-HG_48_hr_-_GECs-SYMBOL
Caption: MGO induced differential expression of the largest number of genes (Fig. 1B, Supplementary Table **S1**)  Supplementary Table S1
Genes (12): SLC43A2 TXNIP ANGPT2 SREBF1 CDKN2B ARRDC4 FADS2 MGP MYLIP SCD LDLR ABCA1

Column: 41598_2023_45139_MOESM2_ESM.xlsx-HG_96_hr_-_GECs-SYMBOL
Caption: MGO induced differential expression of the largest number of genes (Fig. 1B, Supplementary Table **S1**)  Supplementary Table S1
Genes (228): TNFSF10 EGFL7 FBN1 PLAAT3 EIF4B NAB2 JUNB BMP4 HAUS4 PTX3 PLEKHF1 SPRY4 VEGFB TNFRSF10D DUSP1 CSRNP1 RGCC OGA CD274 IL33 WNK4 FZD2 STOM TSC22D2 MYC FOSB TEK PTPRR PTN SLC6A12 IL1B CTHRC1 BGN XDH EREG ARL4A EIF5A2 ZNF546 GPRC5B GSN GIMAP6 IER5L NOCT PAPPA MMP2 KRT34 ZNF219 TXNDC5 PTGS2 SLC35D1 GIMAP4 GBF1 TUFT1 IL11 CXCL12 CPNE7 MCTP1 SRF LMO2 PECAM1 VASH1 ANPEP AMDHD2 ITGA10 FOSL1 ABI3BP SCARB1 GSDMD C4B SLC38A9 MGP ANXA3 PGPEP1 BCL6 CSF3 IFFO2 RND1 RPS6KA2 LYPD1 SCD CABLES1 TCIM EFEMP1 FAM43A RGS4 DUSP6 TM4SF1 EGR1 SYNPO DHCR24 MMP1 PENK PLPP3 WSB1 KRT81 SH2D3C RCAN1 IL7R PPP1R3B TGFB2 PELI2 RNF31 DDIT4 APOL1 EPSTI1 MFAP2 APLN PLEKHA4 IL6 ELN PADI2 HBEGF ACACA ADAMTS1 IL1A MTUS1 CCN2 CD9 VCAM1 ARRDC3 NPC1 DEPP1 CXCL8 STMN1 N4BP3 CA9 C3 EMCN GDF6 MICA LAPTM5 EGR3 CNR2 ZC3H12A GPR6 PURB LRATD2 HM13 ABCA6 LXN TMOD1 CSF2 ANKRD1 SLC25A29 IDI1 FHL1 ADAMTS5 ADM CHST2 SRPX2 ATF3 IRF2BP2 NFKBIA CDKN2B SH3BP5 ACKR4 ARID5B MCL1 PPP1R16B ABCA1 PBX1 NR4A1 NUAK2 CLU ARID1A NFKBIZ SOX4 DIPK1B TRIB1 CD34 NRCAM KLF10 GPR108 GBP4 PALMD LPCAT2 ZFP36L2 BCL9L CXCL6 F3 KLF5 SEMA6B SPON1 NRGN SGK1 GNG11 FASN CMTM3 RAMP2 CBX2 QPRT TNFAIP3 FGF5 TRO BMX BCL2L11 EEF1A1 GRAP ARRDC2 CXCR4 MMRN1 CXCL3 GALNT15 SLC46A3 TGIF1 ERRFI1 CCN1 MYCN ICAM2 RND3 KLF6 DDAH2 KRTAP2-3 DHRS3 ACVRL1 SLC43A2 LDLR CXCL1 HIC1 CENPK DUSP5 EGR2 RIPK4 LRRC32 VSIR BMP6 SQLE CDC42EP5

Column: 41598_2023_45139_MOESM2_ESM.xlsx-MGO_96_hr_-_GECs-SYMBOL
Caption: MGO induced differential expression of the largest number of genes (Fig. 1B, Supplementary Table **S1**)  Supplementary Table S1
Genes (513): ZNF841 MAMDC4 EFNA5 VPS51 TOX2 PPP1R15A PALMD ID3 TOP2A MSANTD3 EREG NRGN MYBL1 RTKN2 PALM CD274 TIPARP RAB28 PHF13 PLSCR4 BUB1B-PAK6 H2AX SCG2 E2F1 FBN2 SOX18 DENND11 IER5L CRAT TCHH TCTN2 TXNDC5 BDP1 BEX1 SERTAD3 SEMA6C GLIPR1 HAS3 HNRNPUL1 HMMR SLC44A2 ZFP64 NAB2 RASD1 TGFBI CBX4 CNP USP9X CDC25A DIPK1B YEATS2 ARRB2 SERPINB9 FANCG DDX17 IL1B CBX5 CALD1 ZNF362 FN1 UBR7 ICOSLG SYT14 NRARP SPDYE5 TRIM66 ERRFI1 MAFG RANBP1 SLC37A4 RND1 DUT KLF6 TMEM106C MEPCE SREK1 BARD1 MGAT4B FZD8 MYO9A AHNAK2 SPTAN1 ZNG1E CDKN1B MEX3D INSYN2B MIDN CDCA5 KLF11 SH3RF1 KIF14 IRF1 TGIF1 SAMD1 CSPG4 CCBE1 RIPK4 NRM STK10 CATSPERQ FEN1 RPS6KA5 TK1 NREP GINS2 INCENP HMGA1 NQO1 AURKB TEAD2 ASF1B CYP1B1 CDK2 ARHGAP31 MDM2 TSPAN14 IQCJ-SCHIP1 HJURP CDC45 SEMA4C HUWE1 HYAL2 KCTD12 NHERF1 RNF213 RPA2 FCGRT CHAF1A CCND3 LMNB1 PXDC1 CORO1C HPCAL1 CMBL SYNGR1 TMEM109 KMT2D EFNA1 H1-10 AHRR PLPP3 LAMC2 UNG CDKN2C SLC7A5 ATG2B LY6K LRP3 BMP4 C5orf46 RALGAPB ABCA1 SRSF6 MMP1 CYP1A1 TRIM8 CNTF VCL NR2C1 MMP2 VEGFA KRT17 INSIG1 ZNF83 OXTR TINAGL1 UHRF1 TM4SF1 OLFML2B TM4SF18 PODXL AMIGO2 GATA3 ETV5 DYNC2I2 MCM5 SERPINE1 MAPK8IP1 SKP2 ANKRD9 CCNE1 HMGB2 NUP62 DMD LRP1 DGKA CYP26B1 FBXL14 UTRN AURKA SRSF11 COQ8A SPRY2 LRIG1 RBM15B ZFPM2 FLNA CABLES1 PRIM2 NRXN3 IL24 PDE4C BCL3 LYPD1 ACAD11 G6PD ACSF3 PRADC1 TRIM16 RBM26 GTSE1 ARHGAP6 CNIH2 WDR76 EPS15 SHTN1 HLF DOCK7 HAUS1 ZFP36L2 RPS16 THOC2 CALHM2 ALDH1A3 NCAPH2 MTCL2 NLN ZNF48 CD55 BMF EIF4E3 PREX1 IRS2 TLE4 BIRC6 AK4 ZFC3H1 MXD4 RGL1 PTMA CDT1 DOP1B ASH1L FAM20C EPG5 BCL7B TYMS SLC2A4RG PLK1 NOC3L H1-0 MCM7 PEPD SHMT1 PIM3 KIF2C CEBPD GRIN3B CKAP2L ITGAV SPIN4 FBN1 FBXO5 CLTC PRPS2 CACNG6 ANKRD1 ELK1 ARHGAP11A CMTM7 PAQR4 PPP1R16B SACM1L STXBP5 DSP PNISR SNCA IGFBP4 MAP3K8 MYBL2 CTNNAL1 CCDC71L ATOH8 PDCD11 STK32B SOX4 PLOD2 DHRS3 CPZ ING1 B4GALT5 TLNRD1 NPTX1 ZDHHC17 FAM167A TMPO ZNF367 KLF5 ADCY3 BCL6 CCNG2 SEMA6B ESCO2 STIL INHBA RNF43 SIVA1 PLEC NAV1 THEM6 SLC25A10 SOCS1 GPRC5B TIGAR C1QTNF1 TBC1D3G COL27A1 NAV2 CLCA2 STMN3 PDGFC NKTR FLNB CD9 NTN4 ZNF358 AHNAK COL6A3 LOX NUSAP1 CDCA2 GOLGA8B OVCH2 EGFL7 KIF20A PRDM1 DCLRE1B RNPEPL1 EVA1C RBM39 TOB2 C2CD4A STMN1 CLEC14A USP24 MYLK LYST TMCC3 HES1 MARCKSL1 DLGAP5 MEX3B ZDHHC14 PAXX CAMK2N2 CDKN2D POSTN CDKN3 NR2F2 NEIL3 NAPB MCM2 ZNF117 SHISA2 CNRIP1 MLLT1 ZNF212 TKT PTPRU F3 RNF38 IRS1 CCNF KIFC1 KRTAP2-3 LRATD2 KCNAB2 SESN1 LMNB2 ID1 ACLY JUND PLAT DAG1 CKB EMP2 IDH2 BAZ1A GATA2 MID2 MDN1 ETNK2 CXCL1 ADAMTS14 COMMD4 CYB5A CAST CASP9 STARD9 KLF3 RRM2 SOD3 ABHD17A JAG1 NEURL4 CCL2 CCND1 TXNRD1 SACK1D FAT3 UQCC5 CDC6 SMG1 CSF3 BMP6 CDH11 TUSC1 ESM1 CRISPLD2 ZWINT CCDC85B MED14 WWTR1 FAM107B SLC2A3 GMEB2 VASN RBM25 CDC20 FAM227A MID1 FOXM1 LUC7L3 MEDAG SQLE DGKH CEP55 C1QTNF6 FBLN5 TALDO1 LRRC45 ALDH2 TGFBR2 TENT5A GPRIN1 RARB ABI3BP PRIM1 KCNN1 KLF9 HHEX CHAF1B PLPP2 SLC3A2 CDC42EP4 PHF19 CYGB GPAA1 SCARA3 SERPINB2 TAPBPL PRC1 SAMD9L DNAAF9 ITM2C EPHX1 LPP KIF11 KIF15 ZNFX1 GCAT MBP SNRPB EPRS1 EMC10 ITGA5 SAMD12 RECQL4 PKP2 PDE4D UTP20 SOX17 LSG1 SH3BP1 ENC1 AK5 OGT TNS1 CBX2 CDKN2B CTSD CRYBG3 TMEM156 SV2A SGK1 LIF NR2F1 ABCB1 MAPRE2 GLMP MAFF APLP2 ADGRB2 BTBD19 UBN2 COL4A1 CEBPB RBMS3 ARMCX4 ZBTB34 FAM43A PCDH10 CDK1

Column: 41598_2023_45139_MOESM2_ESM.xlsx-HG_48_hr_-_Podocytes-SYMBOL
Caption: MGO induced differential expression of the largest number of genes (Fig. 1B, Supplementary Table **S1**)  Supplementary Table S1
Genes (178): CRLS1 TXNRD1 LYPD1 MED13 CELSR1 FAT1 HECTD4 G0S2 VEGFC CRISPLD2 RASGRP1 SLC3A2 ADAMTS5 MCM5 FADS1 PHGDH MGAM SYNE2 ZWINT TKT PCK2 AHNAK2 ATF7 ACSL3 SHANK2 TXNIP PRUNE2 COBLL1 PMAIP1 SYT11 SH3KBP1 MYBL2 JAK1 SRGAP3 ATRX PRNP ITGB6 AGO1 GNG11 TNC UCP2 KSR2 ASF1B UPP1 MYLK WDFY3 CDH8 SPNS2 LRP3 TNFSF10 AHNAK MDN1 GSTO1 LOX YARS1 PSAT1 FGF1 RIMS1 RNF144B NQO1 SLC1A5 PLCB4 TRRAP ULBP1 RAB5IF ITPR2 KCNIP1 DCDC2 ADM2 TFPI2 BKGD MALT1 THBS1 ARRDC4 EFCAB13 ABCA1 MTHFD2 LPP PEAK1 AKAP9 SLC6A6 STC2 TSNAXIP1 ARL4D GREM1 SACS HSPA12A KMT2C GINS2 GLI2 ECI1 PATJ TNS1 MKNK2 OSCAR TRIO SLC12A6 TMEM8B TRIB3 AASS SHMT2 DIRAS2 HK2 ABCB1 IL27RA MEGF6 DCLK1 MID1IP1 SREBF1 SORT1 FRAS1 PPP1R9A KIFC1 KLHL13 CELF6 FAM43A CD300A DST RHOB SCG2 HSPG2 STAT1 GPR3 FBN2 RHEX MACF1 NFAT5 TALDO1 EHF IVNS1ABP EIF4EBP1 SLC7A5 SEMA5A CDK1 HUWE1 SLC1A4 HERC2 RNF213 MYLIP ZFHX3 EP400 HMOX1 PEG10 GBP2 SRGAP1 ADGRL1 VCAN SCD ALPK2 ANK3 NRK CHLSN CHAC1 PLEKHH2 CDH6 WARS1 ASNS FGD6 LRP1 SLCO4C1 AKAP13 TENM2 KMT2D KCNJ16 PRICKLE2 H2AZ1 CYGB TNRC6B HERC1 POLN TUBA1B OBSCN SLC43A2 ADAMTS3 RASSF4 UCHL1 ZFHX4 FHDC1

Column: 41598_2023_45139_MOESM2_ESM.xlsx-HG_96_hr_-_Podocytes-SYMBOL
Caption: MGO induced differential expression of the largest number of genes (Fig. 1B, Supplementary Table **S1**)  Supplementary Table S1
Genes (809): INAVA DHX29 RHOB TK1 ZNF251 HERC1 GABBR2 PLEKHH2 UAP1L1 SLC6A9 TCIM CDHR1 DIRAS2 PBXIP1 AGO1 CRISPLD2 HOXA2 IL33 MGAM MDGA1 CENPU NDST1 TUBB2A HOXC13 NAALADL2 EMILIN3 ZNF81 DUSP6 RGMB PRUNE2 S100A2 GOLGB1 FAM163A AGL PEG10 DEPDC5 HOXA3 VCPKMT MCM2 GLE1 ASPH RAC2 TGM2 SHCBP1 KIFC1 PSMC3 KIF12 BCL6 PADI2 ADM2 ADGRL4 CTNNBL1 AURKA WSB2 GARIN5A PIK3CD MYO5B G0S2 ANKLE2 ALKBH3 PLXDC2 CLCA2 CDKN1C ANKRD13A CENPN FOXM1 PLAUR PLEKHG4B KRT17 AGTRAP ZMIZ1 CDH1 MIDN SIRAL1 NBDY HERC2 C14orf132 CYGB TMEM8B SAMD4A ZFHX4 PSMC3IP CXXC5 CLDN11 TALDO1 CRIM1 ANKRD54 YBX3 ARHGAP22 CASZ1 PLIN2 CCDC18 FBN1 PROM1 KMT2B SH3KBP1 EDN1 TMEM154 IER2 EFEMP2 RASGRP1 CDON PRP4K ZMIZ2 ALDH9A1 RGS12 KLF6 RBCK1 FGD6 IGF2R LAMA5 PLCB4 CTPS1 VDAC1 PPIL1 FOSL1 PNISR UPP1 PPFIA4 SERPINE2 SRPX COL18A1 DEPP1 SCD MYO6 SUGCT TRIM2 HOXB3 CACYBP CPNE7 SHMT2 PPP1R9A SYNPO SRM PFDN1 RCAN2 NUP214 FGFBP1 CFI RNASEH2B ADAM12 AKAP13 NCOA3 MPI PGM2L1 FTH1 ITGB6 GPC6 CYSTM1 PCNA GLRX5 CXCL1 PCDH7 ASNS PSMD14 DCAKD IFI35 TWSG1 CD300A PODXL SHISAL1 COL27A1 CDC20 SBNO2 BCL2L1 ALDH1B1 SEMA4G NUAK2 LEPROT SLCO2A1 NPFFR2 SSC5D DUSP5 TNFAIP2 SOCS3 RCOR3 CLSTN2 SYT11 SLC35G2 OSCAR CALB2 UBE2C FLNA PGAM5 MAGEH1 CCN2 DKK2 TNF LUC7L OXTR MAPKAPK3 ADGRL1 ZNF555 DDIT4 MTCL1 ACIN1 AREG ITGA7 AGRN GPRIN2 HOXA9 PRDM11 SYT12 GDF15 TGFA HSD3B7 ENAH MCM10 TUBA1C COL11A1 HMGN2 KSR1 SERPINB8 KIDINS220 OSER1 SEMA5A SH2D4A ITGA11 POLR2G BLCAP RSKR BDKRB2 HMCN1 PHGDH SLC34A2 ELF3 TFPI2 DLG1 FAH GLRX RRP9 OBSCN DTYMK LARGE1 IER5L THBS3 MDH2 OBSL1 HOXA5 TTLL3 WNT10A DCLK2 TTC3 TSPAN2 CA12 CEP55 PNP TSPAN5 CD24 LMOD1 IL1B SOD3 FAT1 MEST HAT1 TOP2A GUCY1B1 EFCAB13 TNNT1 PSAT1 G6PD KRT34 MYC ADAMTS14 ENPP5 MATN2 MMP7 ARRDC4 C4B BCHE NQO1 ZMYM3 HSPD1 MCM4 ADAMTSL4 FAM193B ADGRG1 CDCA7L ZCCHC17 PPM1H FAS H2AZ1 CCNE2 NRXN3 HIVEP1 CKAP2L ADAM15 BMF PCDH20 CACNG8 PIGX NUMA1 HSPA8 RUNX2 TPM3 CSF2RB DSC2 RASSF4 PARD3B USP1 KRTAP2-3 SCG2 MAFF APBB3 GRIN1 LCN2 PFKFB4 NINL MAP7 LAMA4 VSTM4 TUBB6 MR1 WARS1 C1R AHNAK2 SPNS2 GCNT2 TRIO GLIS2 PPP1R1A SUN2 GUCY1A1 MEGF6 DRG1 SH3RF2 MYOF COL4A4 DDR1 NCOR2 LOXL4 PMAIP1 SOX4 NEFL CNIH3 ST3GAL1 ELAVL1 CCDC80 NCAPH KMT2D PLTP TNFRSF9 NRGN MED8 MYBL2 LOXL3 NT5E GINS2 TPX2 CTIF CHCHD3 PSMG1 UCN2 ATRNL1 CENPH LIPT2 ARRDC3 ARVCF STAT3 LOXL2 STAT1 PDGFRB RFC3 PRICKLE2 DKK1 CLSPN CDC45 RNF213 UCHL1 TUBG1 RNF144B AFDN PRDX1 ANK3 PDGFB CEP15 EPPK1 PPP1R15A JADE1 MICAL3 RFC4 SP140 TOX2 FOXA2 UNC5C ZNF33A SPTLC2 RAB5IF ZWINT IL27RA TCTA SNAI2 DYSF LRRC59 MCM3 NRIP3 MCFD2 SRXN1 CARD10 AK5 TYMS SNRNP25 AP2S1 TMEM63C COLEC12 RBM14 NFIL3 CHAF1B POLN CNTN1 PPL MKKS POPDC3 DOP1B NRN1 TNFRSF19 ECI1 FAM111B NAV1 DENND5B SCAI EGR2 GINS4 SMAGP PLEC ENOPH1 NQO2 MT2A ANTXR2 P2RX4 CELSR3 FADS1 FNIP2 ZFHX2 LBH TSPAN4 LTBP2 LRRN1 NBEA LIMS2 COL5A1 YARS1 TRIM55 DOCK2 SLC7A14 TNRC18 AHNAK CAV1 LPP H6PD SNTB1 RND3 DAB2 MRPL36 DENND3 COL12A1 HGD ITPRIP EHF SLC2A10 ATP10A CREBBP LMNTD2 MOK NPAS2 CARD14 EDIL3 SHANK2 KCNC3 PLXNB1 CXCL8 VPS13C LFNG ARPC1A KLRC1 VCAN COBLL1 AUTS2 CENPX GNG11 GREM1 EIF5AL1 ZNF449 CCN1 RUVBL1 ITGB4 ZNF862 SIGMAR1 HIP1R FAM169A ABCA1 IVNS1ABP PYCR2 LAMP3 TXNRD1 LAYN DIAPH3 PAICS AASS NDUFS5 COA4 FDPS ISG20 KDM6B SLC67A2 VEGFC FN1 EDN2 ANKRD34B ALPK2 LCP1 MAPK8IP3 EIF2B1 DCDC2 SDK1 GASK1B WSB1 KDM2A NFATC2 MTMR11 MACF1 EGR1 PBK TM7SF2 ANGPTL4 SACS FGF5 GLS CCL2 ENO2 TRRAP FOLR1 NKAIN4 MRPS15 ANPEP SLC20A1 EP300 DCLK1 TENM2 MAF ZNF354B IGSF3 PTPRM PKMYT1 HECTD4 TMEM106C DHFR SCG5 TNS2 TNC ALS2CL RRP36 PRR36 PDLIM5 FLNC NISCH DPF3 HSP90AA1 SCNN1D COL4A5 SLC1A5 MEGF8 SERAC1 SZT2 CNN1 KCNJ8 TRIB3 SLC3A2 EMP1 FRAS1 POGZ EIF5A2 TKT IGFBP3 SREBF1 ZNF608 SIGLEC15 HDAC6 UQCRH NDRG1 ABCB1 ODC1 SIPA1L2 E2F1 BCL2L11 HMGA1 MUC1 PCK2 STOX2 ADISSP CSF2 SH3BGRL2 CUX1 B4GALNT1 PCLAF TRO EFNA1 ADAMTS1 TMEM86A LUM FZD2 GSTO1 AHCY BMP1 NACAD RPL39L MELK PRC1 SOWAHB GRB7 CDT1 RRM1 COL4A2 WWC2 ERRFI1 LSM4 CARF BKGD COL3A1 JPH2 CAMK2N2 PTPN18 PLAT SYNE1 DTL FAM221A PIEZO1 ITPR2 LPXN TUBB4B LOXL1 ANO8 GBP2 GLI2 CABLES2 FKBP4 PTGES3 NAV2 PPME1 SOX9 FAM167A DRC10 FLNB AIF1L IGFBPL1 CMAS ELFN2 TCF19 GFRA1 DESI1 CDK1 CLK4 WDR76 SYNGAP1 FEN1 FLRT3 MPP4 FASN NEFM TACC3 THBS1 NRP1 HSD17B6 TRAM1 HAUS4 EPCAM CDC6 CALD1 HBEGF HSPA12A KLHL24 CORO6 LAMB2 HAPLN1 SORT1 KCTD4 CCNA1 SRGN ASF1B TGFB2 SLBP DSP CDCP1 MLPH COL7A1 ADAMTS7 TFPI CENPK SLCO4C1 ADCY1 TGFBR1 ATRX EP400 RAD23A MYH9 SYNE2 GPR162 RNASEH2A CRLS1 CPLANE1 MTMR3 LRP1 CFLAR COL4A1 SEL1L3 STAM FBN2 TUBB ZCCHC14 GALNT7 MRPL17 GALNT5 KCNIP1 GLIS3 DNAH5 KRT80 ZPLD1 LRRN4 GPR3 GMPS PREX1 MAP3K1 MEOX1 MT1E CYC1 RFC2 ANKRD39 UCP2 SIK1 DAPK1 SDC2 PEF1 DPP4 VPS13A RRM2 CXCL2 HMOX1 EIF4EBP1 RHEX PYROXD1 GSE1 MYLK CLK1 SYNJ2 TNS1 CELSR1 RIMS1 HSPG2 SHISA9 ATAD2 AP1M1 SIRPB1 PSME3 TRPM2 DOK7 TEP1 KDM5B IFFO2 CXADR COL8A1 LOX SLIT3 TNFRSF11B GPX1 SLC6A6 PTGIS TNFSF10 MEX3A BTBD6 CMSS1 PI4KA PRSS23 MRTFA FHDC1 PCP4 ITPKA MEX3B ALOX5 TUBA1B THSD1 GHITM GIPR ZDHHC17 PCNT SMAD7 MTHFD2 TTYH3 OLFML2A KLF2 MCM5 TNFRSF10D RAB11FIP1 ADAMTS9 TP53BP2 TIMP1 MIB1 ENTPD3 MYH10 MMP24 ITGAV DYNC1I1 ANTXR1 ESPL1 CD44 PRNP HMGA2 ZYG11A USP10 TLL1

Column: 41598_2023_45139_MOESM2_ESM.xlsx-MGO_96_hr_-_Podocytes-SYMBOL
Caption: MGO induced differential expression of the largest number of genes (Fig. 1B, Supplementary Table **S1**)  Supplementary Table S1
Genes (36): SLC16A6 FAM43A NTN1 ANKRD33B IGFBP5 IL11 NEDD9 BIRC3 SHISA2 ZNF281 CLEC4E PMEPA1 DUSP4 ITGA11 NKAIN4 SMAD3 TIPARP FBXO32 KRT7 CD93 SGK1 CYP1B1 APOL2 ZFP36L2 EPHA4 NQO1 EGR1 FILIP1L ALDH1A3 NEDD4L INSIG1 KRT81 MBD5 LPXN OTUB2 IL1B

Column: 41598_2023_45139_MOESM3_ESM.xlsx-GEC_48_vs_96_hr_HG_Up-Unnamed_1
Caption: up- and downregulated after 96 h in both cell types (Fig. 1D, Supplementary Table **S2**)  Supplementary Table S2
Genes (5): CDKN2B SCD ABCA1 SLC43A2 LDLR

Column: 41598_2023_45139_MOESM3_ESM.xlsx-Pod_48_vs_96_hr_HG_Up-Unnamed_1
Caption: up- and downregulated after 96 h in both cell types (Fig. 1D, Supplementary Table **S2**)  Supplementary Table S2
Genes (50): GNG11 ASF1B G0S2 SLC1A5 SH3KBP1 H2AZ1 SCD NQO1 GINS2 UPP1 IL27RA ASNS YARS1 EIF4EBP1 ARRDC4 PHGDH CDK1 FADS1 CYGB TFPI2 TALDO1 HMOX1 RAB5IF OSCAR TRIB3 LOX GPR3 GSTO1 SREBF1 MYBL2 SLC3A2 MCM5 ABCA1 TKT TXNRD1 PSAT1 WARS1 PMAIP1 VEGFC ECI1 SHMT2 ADM2 KIFC1 UCHL1 PRNP ZWINT MTHFD2 GREM1 TUBA1B PCK2

Column: 41598_2023_45139_MOESM3_ESM.xlsx-Pod_48_vs_96_hr_HG_Down-Unnamed_1
Caption: up- and downregulated after 96 h in both cell types (Fig. 1D, Supplementary Table **S2**)  Supplementary Table S2
Genes (82): HECTD4 ADGRL1 MACF1 THBS1 RHOB RASGRP1 DIRAS2 TNS1 ITGB6 SYT11 EHF PRICKLE2 OBSCN CRLS1 MYLK RHEX ANK3 RIMS1 TMEM8B RASSF4 LRP1 DCLK1 SLC6A6 PPP1R9A STAT1 MGAM TENM2 ABCB1 PRUNE2 ITPR2 SACS AHNAK POLN SLCO4C1 FAT1 AASS RNF213 HERC2 IVNS1ABP CD300A SORT1 CRISPLD2 AHNAK2 COBLL1 SPNS2 SHANK2 EP400 SEMA5A PLCB4 KMT2D TRIO EFCAB13 FHDC1 SYNE2 PLEKHH2 TNFSF10 HSPA12A RNF144B TNC FRAS1 FGD6 TRRAP CELSR1 ALPK2 LPP GBP2 BKGD PEG10 HSPG2 AGO1 UCP2 MEGF6 AKAP13 ZFHX4 FBN2 ATRX VCAN KCNIP1 GLI2 SCG2 HERC1 DCDC2

Column: 41598_2023_45139_MOESM3_ESM.xlsx-GEC_vs_Pod_96_hr_HG_Up-Unnamed_1
Caption: up- and downregulated after 96 h in both cell types (Fig. 1D, Supplementary Table **S2**)  Supplementary Table S2
Genes (26): ANPEP CCN1 FGF5 EGR2 CCN2 TCIM ABCA1 CXCL8 FOSL1 IL1B KRTAP2-3 SCD HBEGF ADAMTS1 EGR1 CXCL1 KLF6 TNFRSF10D EIF5A2 ERRFI1 KRT34 MYC DUSP5 DUSP6 BCL6 RND3

Column: 41598_2023_45139_MOESM3_ESM.xlsx-GEC_vs_Pod_96_hr_HG_Down-Unnamed_1
Caption: up- and downregulated after 96 h in both cell types (Fig. 1D, Supplementary Table **S2**)  Supplementary Table S2
Genes (13): C4B FZD2 TRO PADI2 ARRDC3 IER5L SOX4 DEPP1 TNFSF10 DDIT4 SYNPO WSB1 BCL2L11

Column: 41598_2023_45139_MOESM3_ESM.xlsx-GEC_96_hr_HG_vs_MGO_Up-Unnamed_1
Caption: up- and downregulated after 96 h in both cell types (Fig. 1D, Supplementary Table **S2**)  Supplementary Table S2
Genes (7): CXCL1 KRTAP2-3 EREG IL1B CSF3 RND1 MMP1

Column: 41598_2023_45139_MOESM3_ESM.xlsx-MGO_96_hr_GEC_vs_Pod_Up-Unnamed_1
Caption: up- and downregulated after 96 h in both cell types (Fig. 1D, Supplementary Table **S2**)  Supplementary Table S2
Genes (9): SHISA2 IL1B FAM43A INSIG1 ZFP36L2 CYP1B1 NQO1 ALDH1A3 TIPARP

Column: 41598_2023_45139_MOESM3_ESM.xlsx-96_hr_Pod_HG_vs_GEC_MGO_Up-Unnamed_1
Caption: up- and downregulated after 96 h in both cell types (Fig. 1D, Supplementary Table **S2**)  Supplementary Table S2
Genes (47): AURKA TYMS CYGB E2F1 ASF1B PLAT CDC45 PREX1 TKT MCM2 AK5 TK1 NRGN CDC6 SLC3A2 FOXM1 TOP2A FAM167A IL1B CDT1 CHAF1B CEP55 SOD3 KIFC1 G6PD TXNRD1 TALDO1 GINS2 HMGA1 TMEM106C MCM5 ZWINT RRM2 CKAP2L KRTAP2-3 MYBL2 WDR76 FEN1 TOX2 CDC20 PPP1R15A CXCL1 NQO1 PRC1 CDK1 CAMK2N2 MAFF

Column: 41598_2023_45139_MOESM3_ESM.xlsx-96_hr_Pod_HG_vs_GEC_MGO_Down-Unnamed_1
Caption: up- and downregulated after 96 h in both cell types (Fig. 1D, Supplementary Table **S2**)  Supplementary Table S2
Genes (28): NAV2 PLEC AHNAK PODXL TNS1 NRXN3 FLNB CALD1 DSP OXTR ITGAV RNF213 PNISR KMT2D FN1 DOP1B NAV1 LPP MYLK LRP1 FLNA COL4A1 ZDHHC17 COL27A1 ADAMTS14 FBN1 FBN2 AHNAK2
